Source: Rummagene, which extracts columns of genes from supplementary tables. Genes are given as human symbols even where the study used another organism, and not in the table's order.

Genes (11): SOX9, BGLAP, ADIPOQ, SOX2, ACAN, COL2A1, POU5F1, FABP4, RUNX2, NANOG, COL1A1
Column: 13287_2019_1478_MOESM7_ESM.docx-0-Gene
Caption: indicated antibodies against CD3, CD4, CD11b, CD14, CD19, CD25, CD29, CD34, CD44, CD45, CD66b, CD**7**  Additional file 7. The details accompanied with the main manuscript including Additional Figure Legends and Additional Tables were listed

Genes (61): ZFYVE16, LCT, FGFR1, FAM227B, ASXL1, ARHGAP21, OR7D2, KIT, NCAPD3, SLC52A1, LRRC59, CYP8B1, LYPD5, RUSC2, ADAMTS17, ATP7B, ABR, ADAMTS15, LRP2, ZNF225, HEATR4, ATG2A, NPTX2, ENDOG, COL12A1, TIRAP, BNC2, CHGB, FBXO40, NEBL, WDFY4, SACK1D, PPP2R3A, HK3, ZNF230, NHSL3, ZNF229, POLH, ARSD, ACKR1, ABCA6, LRRC31, ENO2, ZNF318, PLEKHG1, ZSWIM3, ZNF543, DOCK5, SYT8, ZMYND10, ERBB2, SPATA31A6, SSC4D, SLC36A4, EPS15, TLR1, PNLIPRP1, A2M, STARD9, PCDHA8, OR52K1
Column: 13287_2019_1478_MOESM6_ESM.xlsx-P3-1-GeneName; 13287_2019_1478_MOESM6_ESM.xlsx-P15-1-GeneName
Caption: hUC-MSCs at various passages (P3, P**6**)  Additional file 6. The whole exome sequencing data of hUC-MSCs (P3, P6, P15) from three individuals were listed

Genes (64): TIGD1, SHARPIN, PAPLN, PLEKHG1, RANBP2, FGL1, MACC1, APOF, FDFT1, ZNF585B, PAX7, CHUK, CABLES1, TPTE, KCMF1, ARSD, FKBP4, IL1R2, SUPT6H, AHNAK2, FLG, ZNF229, C9orf50, SGCA, CFH, INSYN1, MCM2, PKD2L1, ZNF318, ACSBG2, MAP3K9, CEP68, EPCIP, POLH, GGT1, CEP112, PDE1C, ZNF850, GFPT2, TAS2R38, ERO1B, NEBL, IL15RA, SH3BP4, TTLL2, RIMBP2, HLCS, ZNF225, LAMA1, AGAP1, MYO18B, IGSF5, PUS1, OR4L1, TMEM54, C5, NBEA, SLC25A26, HSD17B3, DOCK5, PDZK1IP1, NAV3, OCM2, EFCAB13
Column: 13287_2019_1478_MOESM6_ESM.xlsx-P3-2-GeneName
Caption: hUC-MSCs at various passages (P3, P**6**)  Additional file 6. The whole exome sequencing data of hUC-MSCs (P3, P6, P15) from three individuals were listed

Genes (67): TPGS1, ZNF600, RNF151, HACL2, AP1G2, NADK, SMPD2, TG, CHGB, CMKLR2, CEP250, LMO7, GPRIN2, PCDHGA3, CD248, LCE3D, ANKLE2, LGR5, ZNF230, SLC15A5, ROPN1B, PTPN3, MLH1, RET, HSD17B3, ZNF225, SGSH, CCDC150, KCNV2, ERCC2, PRRC2B, COQ8A, CYP4F2, ROS1, SHARPIN, CTU2, TF, PAPLN, PRKG1, CENPF, USP19, TMEM168, HSP90AB1, OR7E24, IL12RB2, PON3, CFAP251, CDC42BPA, TIPIN, AXIN1, FANCI, BAIAP2L2, KPNA3, SIRT5, LILRB4, KCNK6, MCM2, HAND2, AGXT, CORO2A, BCR, LYPLAL1, FANCG, OR52D1, ARSD, TSPAN15, CYP2C18
Column: 13287_2019_1478_MOESM6_ESM.xlsx-P3-3-GeneName
Caption: hUC-MSCs at various passages (P3, P**6**)  Additional file 6. The whole exome sequencing data of hUC-MSCs (P3, P6, P15) from three individuals were listed

Genes (62): SSC4D, TLR1, WDFY4, LYPD5, OR7D2, ZNF543, NPTX2, PNLIPRP1, HK3, NCAPD3, SYT8, CHGB, BNC2, KIT, DOCK5, ABCA6, EPS15, LRRC59, ARSD, COL12A1, ADAMTS17, FBXO40, ZFYVE16, SPATA31A6, SACK1D, ZNF225, SLC52A1, ENO2, SLC36A4, RUSC2, A2M, ASXL1, PCDHA8, ADAMTS7, ARHGAP21, LRRC31, ZNF318, HEATR4, ERBB2, ATG2A, ADAMTS15, ZNF230, FGFR1, FAM227B, NHSL3, STARD9, POLH, CYP8B1, PPP2R3A, ATP7B, PLEKHG1, TIRAP, NEBL, ZNF229, ABR, ENDOG, ACKR1, OR52K1, LRP2, LCT, ZSWIM3, ZMYND10
Column: 13287_2019_1478_MOESM6_ESM.xlsx-P6-1-GeneName
Caption: hUC-MSCs at various passages (P3, P**6**)  Additional file 6. The whole exome sequencing data of hUC-MSCs (P3, P6, P15) from three individuals were listed

Genes (63): C9orf50, MYO18B, MCM2, ZNF850, DOCK5, CFH, ARSD, NAV3, EFCAB13, ZNF229, TAS2R38, FKBP4, TTLL2, FDFT1, ACSBG2, ZNF585B, APOF, PAPLN, AGAP1, TPTE, HSD17B3, AHNAK2, CEP112, IGSF5, TMEM54, OCM2, PDE1C, RIMBP2, FLG, PLEKHG1, CHUK, OR4L1, KCMF1, SHARPIN, ZNF225, PDZK1IP1, SLC25A26, ERO1B, MACC1, HLCS, C5, NEBL, GFPT2, CEP68, INSYN1, TIGD1, IL15RA, RANBP2, POLH, PKD2L1, EPCIP, SUPT6H, FGL1, SH3BP4, PUS1, NBEA, PAX7, SGCA, ZNF318, LAMA1, GGT1, IFNA4, IL1R2
Column: 13287_2019_1478_MOESM6_ESM.xlsx-P6-2-GeneName
Caption: hUC-MSCs at various passages (P3, P**6**)  Additional file 6. The whole exome sequencing data of hUC-MSCs (P3, P6, P15) from three individuals were listed

Genes (68): GPRIN2, HSP90AB1, CLEC18C, TSPAN15, HSD17B3, PCDHGA3, PAPLN, ZNF225, PRRC2B, SGSH, LCE3D, SLC15A5, CEP250, LMO7, TPGS1, ERCC2, RET, TF, CYP4F2, PTPN3, TG, OR52D1, SIRT5, CMKLR2, CCDC150, PON3, FANCI, CORO2A, FANCG, PRKG1, RNF151, ANKLE2, CDC42BPA, KCNK6, MLH1, AEBP1, NADK, TIPIN, ROS1, HAND2, BAIAP2L2, CD248, AXIN1, ZNF230, CYP2C18, COQ8A, CFAP251, HACL2, CHGB, LYPLAL1, IL12RB2, LGR5, ROPN1B, POTEH, SMPD2, CTU2, USP19, OR7E24, TMEM168, ZNF600, SHARPIN, KPNA3, MCM2, AGXT, CENPF, KCNV2, AP1G2, LILRB4
Column: 13287_2019_1478_MOESM6_ESM.xlsx-P6-3-GeneName
Caption: hUC-MSCs at various passages (P3, P**6**)  Additional file 6. The whole exome sequencing data of hUC-MSCs (P3, P6, P15) from three individuals were listed

Genes (62): SGCA, FGL1, SUPT6H, ZNF318, PDE1C, TMEM54, INSYN1, CFH, SLC25A26, PAPLN, NAV3, HSD17B3, FLG, SH3BP4, PUS1, CHUK, EPCIP, OCM2, FDFT1, C9orf50, GFPT2, ZNF229, IGSF5, KCMF1, OR4L1, TIGD1, IL15RA, ZNF850, CEP112, RIMBP2, FKBP4, ZNF225, SHARPIN, AHNAK2, PLEKHG1, PKD2L1, CEP68, ACSBG2, ERO1B, NEBL, NBEA, PDZK1IP1, AGAP1, ZNF585B, GGT1, IL1R2, DOCK5, RANBP2, POLH, MACC1, PAX7, ARSD, LAMA1, MCM2, TTLL2, HLCS, TPTE, MYO18B, C5, TAS2R38, APOF, EFCAB13
Column: 13287_2019_1478_MOESM6_ESM.xlsx-P15-2-GeneName
Caption: hUC-MSCs at various passages (P3, P**6**)  Additional file 6. The whole exome sequencing data of hUC-MSCs (P3, P6, P15) from three individuals were listed

Genes (70): CORO2A, LGR5, ROPN1B, LMO7, ERCC2, NADK, USP19, CTU2, LCE3D, COQ8A, PCDHGA3, OR7E24, CMKLR2, BAIAP2L2, CFAP251, CCDC150, TIPIN, AGXT, FANCG, CD248, SGSH, SMPD2, KPNA3, SHARPIN, ZNF230, ROS1, ANKLE2, TG, PON3, AP1G2, SLC15A5, ZNF600, PTPN3, PRRC2B, HSD17B3, SIRT5, MCM2, OR52D1, CEP250, POTEH, LILRB4, MLH1, GPRIN2, HACL2, KCNV2, PRSS3, FANCI, HSP90AB1, RET, CLEC18C, CENPF, PAPLN, ZNF225, TF, TSPAN15, AHNAK2, IL12RB2, HAND2, LYPLAL1, RNF151, KCNK6, CDC42BPA, TPGS1, CHGB, TMEM168, CYP4F2, AXIN1, PRKG1, CYP2C18, ARSD
Column: 13287_2019_1478_MOESM6_ESM.xlsx-P15-3-GeneName
Caption: hUC-MSCs at various passages (P3, P**6**)  Additional file 6. The whole exome sequencing data of hUC-MSCs (P3, P6, P15) from three individuals were listed

Paper: PMC6883552
